Paper: PMC10924947
Gene lists read by software from the paper's tables and supplementary files (Rummagene). Names were converted to human gene symbols, whatever the organism studied; row order is not kept.

Column: 41698_2024_547_MOESM1_ESM.pdf-0-Variant
Genes (35): CCNE1, ATM, NF1, CDK4, MDM2, BRAF, EGFR, FGF4, CD274, FGF19, BRCA2, NRAS, CTNNB1, STK11, ARID1A, PTEN, BRCA1, CDKN2A, CCND1, ERBB2, FGF3, TP53, PIK3R1, MUTYH, KRAS, SMAD4, KMT2D, MYC, IDH1, PIK3CA, RB1, APC, FGFR1, RNF43, FBXW7

Column: 41698_2024_547_MOESM1_ESM.pdf-1-Variant
Genes (38): KDM6A, CDKN1B, AKT2, CDH1, GLI1, NBN, CREBBP, PBRM1, CDK12, BAP1, PTCH1, MET, ATR, AKT1, JAK2, KDR, RAD50, MSH3, SLX4, KIT, NFE2L2, ESR1, ARID2, VHL, EP300, MSH6, JAK1, PTPN11, ATRX, TMPRSS2, FGFR3, BRIP1, AR, LRP1B, KMT2C, PALB2, PDGFRA, FANCM

Column: 41698_2024_547_MOESM1_ESM.pdf-2-Variant
Genes (37): LAMP1, CDK6, FGFR2, CHEK2, FLCN, VMP1, PAK1, SEPTIN14, SMARCA4, NF2, MTOR, FGF6, ERBB3, TSC1, KEAP1, MYCN, NOTCH1, TNK2, WRN, FANCA, HDAC2, RET, MCL1, CCND3, FGF10, MAPK1, TSC2, FGF23, NOTCH3, BLM, HRAS, BARD1, MAP2K1, MSH2, AXIN1, MLH1, GNAS

Column: 41698_2024_547_MOESM1_ESM.pdf-3-Variant
Genes (35): FANCL, FGFR4, RPS6KB1, PPM1D, KMT2A, RAD51C, FGF9, FANCE, PMS2, PIK3CB, PIK3CD, FRK, CCDC170, ERG, TGFBR2, MYCL, SRC, MEN1, GNA11, MDM4, ERCC2, MLH3, CCND2, RICTOR, IDH2, EPHB4, MRE11, MET, FANCF, FANCI, DDR2, IRS2, JUN, PIM1, CRKL

Column: 41698_2024_547_MOESM1_ESM.pdf-4-Variant
Genes (27): FGF18, SDHB, FGF7, PFN2, ALK, CD274, EML4, RSPO2, DYRK1B, DDIT3, FANCC, EPHA2, NRG1, CIC, CDKN1A, BCOR, FOXL2, BRAF, POLB, ABRAXAS1, BICC1, MYPN, ERBB4, TACC3, ACLY, BCR, SMO

Column: 41698_2024_547_MOESM1_ESM.pdf-5-Variant
Genes (20): RAF1, KIAA1549, CEP104, NRG1, GTF2IRD1, MET, VEGFA, PIK3R2, MST1R, PMS1, PPP2R1A, PIK3CA, SMARCB1, NTRK3, RAD51, IGF1R, NOTCH2, JAK3, TSGA10, RAD54L
